Source: Rummagene, which extracts columns of genes from supplementary tables. Genes are given as human symbols even where the study used another organism, and not in the table's order.

Genes (27): PLEK HMGB2 MIS18BP1 HMGB1 POU2F2 ID2 PRDM1 PHB1 JUN XBP1 SSRP1 ZNF706 ZBTB38 KLF10 FOS CAMTA1 SUB1 BATF HOPX IKZF2 YBX1 ID1 CREB3L2 LYAR DNAJC1 CEBPD HMGA1
Column: CTM2-12-e689-s001.xlsx-9e_Human-Human_NK_cells_linkList_0_01
Caption: Supporting Information  Click here for additional data file

Genes (671): MT-CO3 PSMD8 CDC26 COPS3 MRPL47 CRIP1 SPON2 GZMB LYST RPS27L DDX39A RRBP1 XRCC6 ACAA2 TIMM13 PSMD2 IDH2 GLRX GALNT1 MYDGF MRPS15 SPCS1 LSM3 CKLF DYNLL1 RPLP0 SMARCB1 POLR2E PHPT1 PHB1 ITGB1 MPG FCER1G SNRPG COTL1 ACTB NDUFAF3 IER3IP1 LMO4 LRPAP1 ETHE1 NDUFA9 HMGA1 SF3B6 TUBB PSMD10 UQCRH MRPS26 NDUFB6 NAA38 MLEC HNRNPA2B1 PSMB4 MT-CO2 CAMTA1 GSTP1 EXOSC8 SDHD DBI CHCHD10 TMEM205 COX17 ANXA2 RANBP1 MRPS12 STX10 BANF1 NDUFC2 OAZ1 MGST3 MRPL51 MPC1 EMC6 ALDOA ORAI2 SEC61B RNF130 CCPG1 PARP1 ERP29 HNRNPC MRPS11 ANXA5 DAD1 KLRF1 SMIM14 CARD19 TRAPPC3 RAC2 UQCRC2 TMSB10 MIS18BP1 DUSP2 PSMC2 TMPO RPL36AL PCNA TPI1 RNASEH2C KLRC1 SERPINB1 BSG TRADD SSNA1 HSPA8 COX5B NDUFV2 AKR7A2 NDUFS5 MRPL11 PDHB WDR83OS SLC25A5 CCT2 TUBB4B LSM5 PRDM1 SRPRA TXN2 OSTC SSR2 HNRNPAB FKBP11 MTCH2 ITGAE PSMB1 DDT COX6C COX8A ANXA1 PRDX5 GTF3C6 SSR3 PPM1G LMAN1 AKR1A1 PLCG2 SLC3A2 COX6A1 SEC14L1 ARF4 S100A6 MT-ND5 STIP1 CRELD2 CLINT1 CALM2 CCS IFITM3 TAGLN2 EIF4A3 CEP290 DNAJC9 SNRPE RPL22L1 UQCRFS1 SERF2 PSMB7 AURKAIP1 RPL15 DERL2 GZMH CYBA PYCARD LYAR ARPC5L TMEM59 ORMDL2 ID1 PSMA5 DNAJB11 ARFGAP3 TIMP1 CXXC5 PLEK ERH RABAC1 GZMA NOP10 CCL5 TIMM17A PSMC4 IKZF2 RPN2 XBP1 IFT25 MIF CCT5 UBE2L3 PPIB GPX1 SEC11A MRPL40 CREB3L2 SS18L2 PDHA1 CLPTM1L CTSC CD160 TM9SF2 SEC61A1 GSN VDAC1 EIF3I SF3B5 HLA-DRA SPCS3 MRPS6 PSMB3 EIF3M PPP1R7 RPA3 MRPL18 HMGB1 YWHAE MYOM2 CCT3 MT-ATP6 CYCS TNFAIP3 SSRP1 LAT2 PRMT1 EMC4 XCL2 RPLP1 DUSP12 SMC4 CDK2AP2 ZCRB1 TYROBP MRPL16 ARPC1B PSMA2 POLR2L GADD45GIP1 TNFSF10 TMEM179B LSP1 NDUFS3 MMADHC LGALS1 PCMT1 COX6B1 ALOX5AP ID2 CYC1 PRDX1 UBE2G1 MRPL20 VPS29 DOK2 SNRPD3 TRAPPC4 HAT1 SEC13 PSMA3 MRPL21 DNAJC15 CD8A PSAP SURF4 BUB3 ATP6V0E1 ATRAID USP1 SRGN VKORC1 PGAM1 RER1 HMGN2 POLE4 LDHA CLIC1 CCND2 P4HB UQCRQ POMP ATP6AP1 SRP9 JUN UCHL5 NDUFA2 NUDT5 TPRKB SLAMF7 FGFBP2 KLRD1 TALDO1 CD320 TMSB4X POU2F2 LAMTOR1 IFI6 FBXL15 VIM COMMD3 PSMG2 SND1 PSMG3 STOML2 ERN1 DECR1 UBL5 NDUFB4 HAVCR2 TUBA1C RPN1 REEP5 SSR1 NPM1 MRPS18C SEC61G TIMM8B NMUR1 GOPC PDIA6 PSMD4 HDLBP GZMK FDPS HMGN3 NDUFB8 FUNDC2 GOLGB1 ALG5 EBP PSMD1 PRDX6 CDC123 ATP6V1F TAP1 ANP32E SMC1A S100A11 SNRPD1 RNASEH1 NCAM1 TXN GADD45A NDUFS7 HSPE1 CCL4L2 ERP44 CBX5 SNRPB2 DERL1 ILF2 COX7B CCT7 AHSA1 GSPT1 ODC1 NDUFB10 NDUFA12 LYN SSBP1 COXFA4 PRELID1 HINT1 MT-ND3 ZBP1 NDUFAF4 NUS1 SLC35B1 HERPUD1 HLA-DRB1 CSTB SNRPD2 DNAJC1 COMT TXNDC12 PSMA4 RNF7 CACYBP POP5 S1PR5 RCBTB2 SPCS2 ATOX1 DTHD1 VBP1 TMED10 NDUFA6 HSPA9 PTMA SRSF9 MRPL52 MRPS16 TTN SOD2 VDAC3 ACP1 ETFA CCL3 MT-ND4 HLA-DPB1 CFL1 LCP1 MTSS1 TOP1 TUBA4A RPS19BP1 UBE2S CANX MAN1A1 TMED2 C1D MTDH FCGR3A ADI1 AP1S2 CD38 TOMM22 ECHS1 GNLY DNAJC3 HOPX SNF8 PEBP1 FKBP2 HINT2 AREG NME1 ISCU TMED9 POLR2H LSM4 UAP1 UFM1 ARPC5 ABT1 MYL6 HM13 RGS1 SNX3 UBE2N MT2A VCP MT-ND1 TRMT112 DDOST UBB KLRB1 ISG15 FKBP1A APOBEC3G SUB1 DAB2 ABRACL MT-ND2 SYNGR2 MRPS7 COA3 SNRPF RHOB PRF1 KLF10 TIGIT MRPS34 NDUFA11 MFF VDAC2 GHITM YBX1 EIF2S2 ACTG1 RBX1 ERLEC1 PBDC1 ANAPC11 HDGF MCM7 ITGA4 ZBTB38 C1QBP PGP HSP90B1 NDUFS6 VOPP1 BCCIP PDIA4 IL2RB NDUFC1 ZNHIT3 S100A4 TMEM258 ATP1B3 FOS FNDC3B RTN3 PGK1 ANXA4 SERBP1 MIF4GD MANF SSR4 HSPD1 FGL2 KLRC2 NDUFAB1 XRCC5 MCM3 MRPL57 C12orf75 NAGK CCT6A PPP4C TXNL4A COX5A PKM TPM4 SNX5 AKR1C3 NUDT21 RPS2 S100B TMX1 MT-ATP8 LMAN2 EMC7 YWHAQ HLA-DRB5 EDF1 COX7A2 ZNF706 SDF2L1 PRDX2 GNG5 PMAIP1 DUT TNFRSF1B FTH1 TXNDC17 UQCR10 PSME2 LBR ITGAX NHP2 NUCB2 PUF60 PSMB6 HMGB2 NAA50 CALR CCL4 PDCD5 COMMD5 ADRM1 PLIN2 NDUFB3 CEBPD RAB8A S100A10 TWF2 SEC11C PFKP MT-ND4L TUFM CORO1A EIF6 KGD4 RAN SLC25A6 GSTO1 AP2S1 PFN1 RPAP2 FTL KDELR2 MCTS1 ANP32A SYK PPIA PDIA3 SAE1 ATP6V0B HLA-DPA1 CMC2 SRP54 ACO2 NDUFA8 SLBP NKG7 PA2G4 FKBP3 MT-CYB PTGES3 GAPDH RGS2 PSMA7 COPE EDEM2 MRPL34 MGAT1 IGFBP7 CLTA SLC25A3 TMEM208 SLC35B2 LUZP1 ARF1 IFNG NDUFA1 ARPC2 TMBIM6 LSM2 EIF5A ROMO1 ISG20 FDX1 TMEM167A HSD17B10 HSPA5 HLA-DQB1 TRAM1 MT1F TCP1 OST4 CHCHD2 ARL6IP1 DUSP6 ATP6V0D1 REXO2 PARK7 MDH1 AK2 ENO1 TMED5 SNU13 SIVA1 SAT1 SERP1 MDH2 GLCCI1 PDCL3 NASP CD74 UBE2J1 CHCHD1 BATF PSMC3 SRP72 TMEM147 SNRPB PSMB8 GLRX5 MT-CO1 PSMB2 CCT8 DUSP22 SRI PTGDS HYOU1 ECH1 COPZ1 LDHB SDHB SDF4 LIMS1 MRPL48 ZFAND6 UCP2 TUBA1B SNRPC PSMD7 CTSS MEI1 SLIRP NPC2 TOPBP1
Column: CTM2-12-e689-s001.xlsx-9e_Human-Unnamed_1
Caption: Supporting Information  Click here for additional data file

Genes (318): GATAD2A NME2 ZNF618 ZNF26 ZNF12 ZBTB10 MEF2D TRERF1 CIZ1 TSC22D3 HIVEP3 ZEB2 LRRFIP2 RFX7 TCF12 MEF2A SFPQ ETS1 ZNF274 MIDEAS HIVEP1 SRF PHTF1 TCF25 SP2 ZNF430 L3MBTL3 ZEB1 ZBTB14 RREB1 RXRB ZNF770 ZNF431 TOX2 NFKB1 CENPX PIAS4 NFE2L1 SETDB2 ZNF706 ZNF318 ZBTB1 ZNF281 NFATC3 SP110 ZBTB38 GFI1 BMAL1 RBPJ ZNF217 ZBTB11 ARID1A STAT1 ZNF8 CDC5L RUNX1 ZNF267 AFF1 FOXJ2 MBD2 TGIF1 SMARCE1 NCOR2 ELF1 SSRP1 ZNF292 SATB1 PBX2 SPDEF MLX ZNF518A ZNF652 ZNF236 HMGXB4 BBX THAP12 GON4L E2F4 ZNF107 MLLT10 HMGB2 MTF1 STAT6 MAX TAX1BP1 ZNF518B TCF3 ETS2 DMTF1 ARID5B ZNF528 RLF ZNF207 ATMIN REST ZBTB2 FOXO3 HOPX GABPB1 ID2 STAT5B ZBTB21 PBRM1 NFYC FOS TET2 LCORL MBD3 ZKSCAN1 PURA ZBED5 NR4A2 NSD2 TOX ATF2 TSHZ1 SREBF2 ZHX1 STAT4 IKZF1 ZNF800 SP3 ADNP PIAS3 ZNF280D NCOR1 ELK4 JARID2 ELF4 HIVEP2 CEBPZ NFAT5 TERF1 IKZF3 TFB1M ZNF644 STAT5A ZNF407 TSC22D1 ZBTB43 PPARA ZNF148 CAPN15 ZNF335 CBFB ARID4B TSC22D4 ZFP30 FOXO1 MAF1 ZNF22 KLF6 IRF2 CCDC88A ZNF426 ZNF581 TADA2B TP53 ZFP36L1 NKRF ARID1B KLF3 PLEK MGA LCOR MYSM1 ZNF445 UBTF BAZ2A PIAS1 ELF2 RUNX3 THYN1 XPA NFX1 PRDM1 MAFG SP140 ZNF559 PMS1 CNBP ZNF512 ZNF395 ZNF609 AFF4 RARA AEBP2 LYAR ZNF75D ZHX2 FOXJ3 ZNF326 THAP11 PBX3 AKNA HINFP ZNF257 VEZF1 ZNF384 IRF9 ZNF7 CREB1 ATF6B BACH1 TFDP2 E2F3 MIER1 NFIL3 CSDE1 ZBTB35 NR1D2 RERE IKZF5 FLI1 UBP1 TCF7 MXD4 MYC ZNF282 IRF4 HBP1 SMARCC2 DNAJC2 ZNF121 LEF1 IRF3 KLF11 AHRR CREM TTF1 SALL2 ZNF146 ZBTB33 TFCP2 RELA ZNF92 ARID4A MBD1 AHCTF1 RFXANK NFKB2 CARHSP1 ZNF24 ZNF468 USF2 ZNF524 ZFP36L2 NR3C1 MIS18BP1 ADNP2 GATAD2B TBX21 ZNF506 ELK3 ZNF263 YY1 NFYA MYNN ZNF160 ETV3 FOXN2 GTF3A LITAF CREBRF DDIT3 RBAK SLC2A4RG LRRFIP1 ZNFX1 SP4 TOX4 ZNF182 HSF1 ZBTB16 ZNF664 SMARCC1 CC2D1A KLF10 PRDM4 FOXP1 TRPS1 REL ZNF143 SP100 NCOA1 HIF1A ZNF766 GPBP1 NFRKB KLF13 BCLAF1 ZNF408 NR1H2 ZNF394 DNAJC1 TERF2 BHLHE40 THAP1 IRF1 ZFX KMT2C SON GLMP ZBED1 CTCF PRDM2 ZNF350 KLF8 TMF1 SUB1 SMAD4 RORA STAT3 GTF2I ATF1 ZNF142 ARID2 E4F1
Column: CTM2-12-e689-s001.xlsx-9f_Monkey-Monkey_NK_cells_linkList_0_01
Caption: Supporting Information  Click here for additional data file

Genes (120): DNAJC1 STAT1 YY1 SSRP1 IRF2 NR2C2 THYN1 SFPQ ELF1 IKZF3 BAZ2B TET2 MBD2 JUNB ZMIZ1 BAZ2A TMF1 ZNF644 TP53 NFATC1 MXI1 VEZF1 RUNX3 PBRM1 PURB SMARCE1 TSC22D3 BCLAF1 CBFB ZBTB20 ZEB2 HES6 TAX1BP1 RUNX1 CIC TSC22D1 JUND USF2 STAT3 GATAD2B KLF7 CNBP MIER1 ETS1 EOMES MTA3 FOXN3 SATB1 GTF3A ZNF148 TBX21 TCF7 ZFP36L2 GATAD2A ZNF706 KLF3 ID2 DDIT3 FOXO3 NCOR1 YEATS4 SON YBX3 FOXP1 RELA MYB HMGB1 IRF7 CTCF NR1H2 BHLHE40 MAF1 MAX ZBTB7A BATF LRRFIP1 SMARCC1 HMGB2 GLMP PLEK TFDP2 CARHSP1 IKZF1 IRF8 KLF2 MXD4 MBD3 IRF3 YBX1 ZNF121 ARID1A NFKB1 HHEX GPBP1 SUB1 ZNF512 TCF25 ELK3 LITAF KLF13 MEF2C MEF2A GON4L ARID4A E2F4 ZNF207 ELF2 FLI1 XPA THAP3 TSC22D4 STAT4 SMAD7 SP110 RBCK1 CENPX ZNF622 GPBP1L1 CSDE1 MLLT10
Column: CTM2-12-e689-s001.xlsx-9g_Mouse-Mouse_NK_cells_linkList_0_01
Caption: Supporting Information  Click here for additional data file

Genes (2295): ZMIZ1 PRDX2 SNRPG ERG28 RPL7 NDUFB4 ARL3 DCTN2 PHB2 WAS SNRPD1 EFR3A ATAD2B SYS1 DNAJC3 MRPS17 KLF2 NSMCE1 FKBP1A ECH1 ACTR10 IL17RA GAPVD1 JMJD1C SEC61A1 GPX4 EIF4A2 TSNAX SEC13 PHF3 AIMP1 TNFRSF18 RPLP2 CAST NENF RPL41 NAPSA CCT3 TMEM80 TCP1 CAMK2N1 RIPOR2 GRAMD4 TSC22D3 TSN NOL12 THY1 SELENOH CD47 GNG11 FCER1G MANF DUSP11 DDOST PKIG RPL8 SUB1 RPS11 NDUFA10 STAT4 YWHAE RAPH1 LAMP1 TXNDC17 ICAM1 COMMD4 SRSF5 PTMS SF3B4 RPL29 PTP4A2 PPP4R2 ARID4A NT5C RUNX1 BUB3 GIT2 RBM39 ISG15 ARL4C SSU72 NDUFA13 SF3B1 KHDRBS1 PIGP ARHGAP9 ARLN STIM1 NDUFB2 RPL35 EIF1B RELA RBM8A ACSS2 IFI35 QNG1 YTHDF1 VPS29 PRPF8 SEC62 RSAD2 DERL2 BRD2 CXCR3 APBB1IP BAG6 ARHGEF2 ETFB COPE PARL ATP5F1D SFXN1 HSBP1 COTL1 CLIC4 PSMD2 FAM32A TXNL4A GPBP1 CLPP PHF14 NRARP EZR RNF167 MRPS12 TMEM192 IRF2 TSPAN33 LRRK1 TMED2 EMSY PPBP YPEL3 CBY1 SRP14 EHD4 EIF6 NOM1 ESD PRMT5 MED30 ANP32B COPS6 RPL38 NARS1 RBM3 TUBA1B IK LRP10 SSR3 RPS27L SMOX CASP8 TMEM59 BIN3 PCBP2 C9orf78 GADD45G CCND2 AUP1 POLR2B GPBP1L1 RPS23 NSD3 FBXO9 NECAP2 EOMES PFDN4 NDUFB3 RGS10 KLHL24 RBM25 COMMD2 NBEAL2 PTBP3 SLAMF7 M6PR GZMB MPV17L2 TUBA1C PPP6R1 OARD1 VPS28 UBE2O EEF1E1 CAMK2G ELF1 MRPL51 MT-ND4 BTG2 CCDC88C PSMD6 ANAPC11 MIEN1 RABGAP1L TMEM256 ANP32E HSP90AA1 ACTR2 RBM4B SOD1 NDEL1 RPL30 SLC44A2 NEURL3 MYD88 HSD11B1 CHMP5 PLEC NDUFB10 TIMM10B PAG1 EI24 ANKRD12 ST13 SUPT4H1 MRPL48 PCMT1 ATP11B ARHGEF3 SELPLG TPI1 HDAC2 RPL36A-HNRNPH2 MED21 TTC14 MRPS14 TYROBP RRBP1 PIH1D1 ANXA11 NDUFA11 AZI2 CCNI RPN1 POLR2C MRPS21 FOXN3 HSD17B8 ESYT2 AZIN1 NDUFA8 TXNDC5 FTH1 LMO2 CDPF1 BZW1 CD244 PSMD10 TUSC2 ITGB1BP1 HSD17B10 NAA38 UBE2D3 STX8 NAGK CAPZA1 FMC1 H3-5 ADSS2 SYNJ1 TMSB4Y COPS9 PSMD8 NUDT16 PEAK1 SNRPD3 SLC4A1 BOLA3 NTAN1 GDA SPTBN1 CHMP2A RPS15A PPP1CB DDX55 PEPD PTPRE CHKA ARGLU1 RAB1A AMMECR1L THYN1 GZMA RFC2 WBP2 HNRNPL BTG1 CHFR MRPL58 RAB8A MED28 RAD23A UBC CDC25B RPS10 TSLIG1 POLR2E SMIM12 ATG101 NCAPH2 TYW1 RPL34 GEMIN7 DDB1 CCT8 PAPOLA VCF1 RBPMS CHURC1 SHMT2 GNAI2 TECPR1 TPM4 FKBP8 RPL18 POMP FIBP EMC6 GCLM ATG3 DNPEP ALAS2 USP15 SMPDL3A PNPLA2 S100A8 TNRC6B UBE2B SELENOS BAZ2B EEF1D LEPROTL1 SPCS2 PFDN6 SBNO1 INO80E NSA2 ITM2B ABCA2 DCAF12 COPS5 MPV17 PHKG2 GPS2 TMED9 NAA10 TALDO1 XRCC1 TRAF2 PSME3 HECTD1 UBA1 MAT2A SPN AGGF1 LAMTOR1 RNASEH2C GTF2A2 RPS14 OSTC COX6A1 PEF1 IDNK ERP29 BTF3 NUDC COG5 UQCRFS1 PCSK7 TCEAL9 APPL1 SAMD3 STX11 COMMD1 GSK3B THBS1 TAPBP PSMB10 LBR NRGN PTPRCAP RACK1 ZNF207 NAPA SRSF10 ARL4A SSR2 LAMTOR5 BHLHE40 MT-CYB MT-CO3 SNRPB GPATCH11 VCP SPRY2 TPST2 CSNK1A1 CCNL2 XPA CHCHD3 MBP JAKMIP1 NDUFS3 SEPHS2 C6orf62 RPS6 PEAR1 NAXE ZFP36L2 ETF1 NDUFB8 PQBP1 ELMO1 GTF3A COX6C VAMP5 FEM1A SURF2 AKIRIN1 RAB14 SPG21 ATPAF1 MFF ACTB APRT SSR4 CD84 KMT2E EIF4EBP2 SNAP23 NDUFA9 RPL27A RALBP1 RNF187 UBE2L6 VIM PPP4R3A CYB5R3 LSM6 IAH1 ACADVL EMID1 ATP5IF1 OSBPL3 ZNF622 ZYX CDKN2D ST3GAL5 C11orf58 CHMP3 GLIPR2 SNAPC5 EIF3K TMF1 SSBP2 MCRIP1 SERF2 SH3GLB1 MRPS15 IER3IP1 MT-CO2 RNF11 PHIP CYC1 SAMM50 ANP32A PINK1 SRSF11 NDUFS7 SLIRP RBMS1 RPS21 EPB41 DRAP1 TESPA1 TIMM17A CBL PDCD5 SAP18 PFKP ARF4 TAF15 CCR5 CACYBP SRSF6 UBALD2 EIF1 YTHDF2 MAP1LC3B ITPKB ZC3H15 ARF1 PSME1 CTNNB1 GATAD2A TCF25 TPM3 HCFC1R1 UFM1 EWSR1 NCOR1 CALM2 RPL22 CA2 TRIM35 KLRC1 ACTG1 NHP2 PIK3CD VDAC3 POLR2G NDUFC1 HNRNPD SMAP2 METAP2 PRDX1 COX20 BRI3 ARID1A MLF2 C14orf119 IL18RAP S100A11 EIF4E2 NOC2L CNOT4 PGLYRP1 POLR2L RASSF5 SMIM14 CDC42EP3 RHOH SELENOT BNIP2 EIF3C NDUFA7 VEZF1 CETN2 EIF3L NUDT19 RPL37 NOP53 PTPN18 GAPDH SRP19 ELK3 KIAA0232 MRPL18 B4GALT5 COX4I1 RIF1 COMMD7 OTULIN TMOD3 DCTN6 PLEK PDCD4 TECR DDIT3 HNRNPAB TMEM258 EBP MRFAP1 LAGE3 NDUFB9 AXIN1 MAF1 OST4 RAB37 VAPA TOMM40 ILK SERBP1 SF1 CENPX ARAP2 ABRACL OAZ1 RPS29 MRPS26 PSAP POP5 LSM7 TAP2 LRRFIP1 LAT ARHGAP30 SYTL3 PLAA GIGYF2 GNAS NAB1 RTCB MLLT6 CUTA UQCR11 OSTF1 DARS1 NUCKS1 PRRC2C ZC3H13 ZNF121 DNAJA2 SH3BGRL TPM1 KRIT1 NDUFS8 SNRNP70 PDAP1 TSPYL1 RPS19 PPP1CC INPP5D SRSF3 CD3G RNPS1 GHITM MYDGF PRR13 DUSP5 CD27 UQCC2 DTNBP1 SNCA IFITM10 HNRNPUL2 NDUFS2 STRADB LCMT1 PRELID1 LPP SUPT5H TUBA1A SFR1 CALD1 CNOT6L PPP1R12A BPGM CDC26 LAMTOR2 CIRBP ABI1 ZCCHC7 LUC7L GLUL ANXA1 ATP6V0E1 NT5C3A PCBP1 TOMM7 FXYD5 ZRANB2 STK16 ISG20 URM1 EXOSC3 BRD4 MFHAS1 RPS26 ALDOA NCKAP1L RGS3 EEF2 CD160 CHD4 MRPS18C WASF2 NDUFA3 PSMB2 PPM1G DEK KLF13 CCNDBP1 ADCY7 RP9 SLC25A51 MIMS2 CARHSP1 VAV1 HHEX KRTCAP2 CCT7 REX1BD PGP FAU STAT1 HSPD1 ME2 PEA15 SRP72 SAMSN1 LSM12 MRPL15 RWDD1 RSRC2 HNRNPC MRPL20 ACAT1 S100A6 RER1 REXO2 SMS NOP10 POLR2K PAQR7 SIRT7 IDH3B PTPN12 CRTC3 RPS27 LIMD2 MLLT3 PIGS MACF1 RAB11A DDX3X PNRC1 HMGN2 TXN TRIM28 CALM3 GSTM3 CRIPT LSP1 OTUB1 CARD19 SPTSSA NOL7 PAXX ATP5MC3 NCOA4 HIGD1A CAPRIN1 ATP5PF KCNAB2 RAP1B ITGA4 RPS3A NABP2 MEF2C RPS6KA4 AHSA1 VDAC2 TEN1 PPP1CA MCTS1 PRELID3B RAPGEF1 VPS35 RNF20 UQCC5 PLEKHJ1 CD53 ARHGAP45 VOPP1 UBE2F LNPEP VGLL4 ELOC CDK2AP2 ZMYM5 FEZ2 NDFIP2 QDPR ARHGAP1 DCUN1D5 DDX50 RPL15 MYL12B PPIG TEX261 TRIR CFAP97 PABPC4 VPS36 FAM204A DEGS1 COX14 YY1 PSMB4 GPX1 ARL6IP1 IFT27 U2SURP MAPRE2 GPI IRF2BPL MRPL17 ITGB2 PRKAG1 ADRM1 YEATS4 NFKB1 DGUOK SRSF7 TPRG1L DPM2 RPS19BP1 DAP ZC3HAV1 KATNA1 NUSAP1 CDC50A UBR2 PPIL4 PPP2R5A DHRS11 ZNF830 CELF2 PDRG1 DRG1 HSP90AB1 KLHL6 ATP6V1G1 CD72 SHKBP1 GMFG GLTP PSENEN SUDS3 UBAC1 ANAPC13 RPL36AL NGDN MTFR1L SELENOF ORAI3 FAM162A CYCS RPS28 EBNA1BP2 DDX17 RBBP6 FAM53B TAGLN2 PSMD7 UBE2I NRBP1 CREBBP ENY2 TRAPPC6A PCIF1 ACP5 TAP1 CLIC1 ATP5F1B TSC22D4 CSNK1D AP3S1 RTN3 OTUD5 RUNX3 SYPL1 IMMT SP110 TRA2B CLEC1B SEC24C KIAA2013 SAFB SDHAF2 HSPA5 SLC2A3 C19orf25 SPIN1 PARK7 PIM3 ICAM2 MRPL57 STX16 PPM1B SQSTM1 RAB5C EIF5B MOB4 TOP2B MRPL32 TAX1BP1 LMAN2 HERPUD1 RNF10 PSMC5 TXNDC9 MLLT10 DNAJB1 OGT MEF2A HINT1 PIN1 VASP YKT6 LETM1 RPS7 SEM1 SMAD7 ZEB2 PSMG3 HNRNPK SELENOP RPA1 SDCBP ZDHHC20 SEC61G UBE2K RGS2 ADD1 ZNF512 SH2D1A IRF3 ARPC1B RAB10 WBP1L TMEM126A CHCHD1 ARAF SUGT1 RPL6 LIMD1 CD48 TMEM50A STUB1 POLE4 RAB24 GPR65 HES6 EPSTI1 DCTN4 CCNT2 AAMP ANKRD17 MAP2K2 COX17 MIF PDCL3 CIAPIN1 CD24 GOT2 CALR EIF3H BAZ2A PSMC3 MRPL36 PGAM1 ITGAL NDUFAF8 DGKZ ZFR MRPL40 RASA1 AGPAT3 TP53 NDUFA6 PNN EIF4H DDX18 RSL1D1 MPLKIP SEC11A HIPK1 NOP56 RPL12 LUC7L2 DPH3 JPT1 MKLN1 CTBP1 NR1H2 GRB2 EIF3I ENTREP3 DCTN3 SRPK1 NDUFB5 PABPC1 CHMP4B PLEKHA5 PRDX5 LANCL1 GON4L UBE2C DAD1 RAP1GDS1 G3BP2 PSMA7 CAMK2B PSMD4 R3HDM4 TMEM14C TAF6L LAMTOR3 MAT2B LGALS1 CCDC107 UQCRB SPATA13 LAMP2 CMAS KIF21B RAP1A PPAN UBAC2 SLC25A4 CMPK1 ATRAID DDX54 CD52 GYG1 SNRNP25 UBL5 CSDE1 ABLIM1 RNF181 CHCHD2 RASSF1 HNRNPA1 TLN1 ARL2BP MRPS5 SRP68 HSPE1 FOXP1 UBL3 MRPL13 PRKCD R3HDM1 NDUFV2 ST8SIA4 ARPC4 NIPBL MRPL11 PSMB6 SIGIRR COX6B1 CITED2 C8orf33 ERLEC1 CHIC2 PDIA6 SF3B2 PPP4C IDH3A PSIP1 RPL26 UBL4A DDX46 ZFAND6 GTF2F1 CDC34 SFPQ KDELR2 CTSE BAD LLPH TIPE2 SKAP1 SON CCS SELENOW TET2 HDGF DNAJC5 RALA ITGAX CNBP ALKBH1 EVA1B CYTIP CMTM7 BABAM2 ATRX RAB7A SAMD9L STOML2 DDX39B SLC25A37 DDX24 FNBP1 CAPZB RPL21 RSBN1L COX7A2L GRK2 RBM42 ESYT1 UBE2R2 PRP4K GLUD1 SIKE1 TXNIP MBD3 AAK1 PDHB CISD3 SNX3 CYFIP2 SETD2 POLR3C MRPL41 CDK12 YBX1 PRPF38A WDR83OS VRK3 SCOC SMIM19 SLC25A5 RPS3 LITAF EIF3D SERINC1 PDCD11 RANBP6 CST3 SRA1 HCST DDX3Y C1D ZMAT5 KPNB1 IL10RB POP7 RPS24 HNRNPDL TRAPPC4 RIOK3 CDC123 PREX1 BAX LASP1 MPND HCLS1 NSMCE2 CDR2 UQCRQ UBE2V2 IGBP1 PITPNA HSPA8 EIF5A HAGH PSMD12 TMEM147 SEC61B TPR PSMC6 TCF7 PRKCSH SCYL1 SFT2D1 UBE2N SLC50A1 TNFAIP8 APPBP2 NUDT4 TIPRL PRMT1 RPL23A DYNLRB1 SERPINB9 RPL37A SNW1 B4GALNT1 ZNF706 CMC1 PGLS TKT BNIP3L TNFRSF1A SF3A2 MT-ATP6 KIF5B U2AF1 POLD4 PPP6C GTF3C2 ASXL2 KIAA0040 PSMB1 TUBA4A C1orf21 CTSB HNRNPA2B1 NR2C2 TOR1AIP1 CISD2 TM6SF1 BCL2 ZDHHC18 AGTRAP PPP2R1A RPS17 ALOX12 JOSD2 PPP1R18 CYTH4 ISCA1 AMDHD2 EMC2 VTI1B RPS8 ERGIC3 AKAP13 TSPO2 PDE7A TXNRD2 REC114 LAMB3 SERINC3 ARPC3 TWF2 C5orf24 PPIB PPP4R3B ARL6IP5 FGL2 PNPO IFNG CYBA ACOT9 ATP5ME SHISA5 ALDH1A1 TFDP2 POLR3K EEF1AKMT1 VPS37B PCNP SF3B5 ATP5F1E UBXN1 MAPKAPK2 IFT25 PEBP1 SATB1 DIAPH1 POLR1D ALG5 RANBP10 CDK5RAP3 NUDT16L1 GABARAP DBNL PSMB9 ATP5F1A OXA1L CCR2 NDUFAB1 DMAC1 RABAC1 IRF7 SURF4 AGFG1 CEP192 UBE2H CLK1 SWI5 RNF114 EML2 PNISR ZBTB20 STAT3 MICAL1 SLC16A10 USF2 SRGN SNX5 CETN3 FBL PAK2 WDR1 SLPI KMT2A PSMD1 GLRX3 COPZ1 CHN2 PRR14 JAK1 YWHAB RPS16 YIPF4 CHRNE NCR1 NEDD9 BCLAF1 HPRT1 SYF2 CRYBG1 DNAJC1 PTGES3 MT-CO1 MRPL34 CCT2 TYK2 OCIAD1 NRDC GTPBP2 DNTTIP2 ZNF644 EXOSC5 TRAPPC3 TRAF7 TMED10 TMBIM4 EMP3 LY6E AP1G2 PRF1 UBE2J2 ACADL CTSW XDH SNU13 MYLIP NUDT21 IKZF1 RPL18A TSC22D1 NDUFA2 SLC48A1 PSMD3 HM13 FKRP POLR2A PTPN2 RPL14 HSPA4 DEF6 RPL7A DENND1B ATP6V1F CIRSR SMC3 ATP6V1D CDC37 KLRG1 PAM16 MT-ND2 RNH1 MAN2B1 PABPN1 ZBTB7A BCL10 CALM1 ACBD6 RPL28 BIN1 NCK1 RPL36 RPL22L1 GADD45GIP1 SKI LTB DPM3 PCNX1 MMD CSK SKIC2 SRRM2 RPS20 GIMAP5 N4BP2L2 ARF3 PSMA4 MYL12A CGGBP1 ARPC5 MEA1 BRD7 WAC NMT1 UBE3A ATP1B3 MGAT1 ITCH NPM1 MPP1 IFI27 DCTPP1 SNRNP27 CNP KRCC1 CROT EVL NXPE2 XPR1 SLC12A9 PDCD6 TOMM20 TPT1 FBXO22 DYNLL1 CLCF1 NUCB1 CMA1 C5orf34 SMAP1 ROCK1 LDHA GDI2 COXFA4 TES RPL4 ETS1 SDHB NSMCE3 CCL4 RPL13 SNX17 NEDD8 ADH5 CCDC50 EIF4B YWHAH ARRDC1 EIF3A ATP6V0B GNPTG MPC2 SH2D2A RPS4X SDF2 SRP9 STK24 FECH MRPS16 ACP1 AMN1 LSM4 POLR2I RAN XCL1 LTA4H MAPK1 RFK ILF2 HIGD2A CBFB RBCK1 PSMA2 SNRPE DDX27 U2AF2 SOD2 AMFR NUBP1 PPP1R2 PDCD6IP FYRD1 TAF10 PCNX3 RAB11B IL18R1 EMD LSM2 MXD4 RNF130 STK4 TSPAN32 SMCHD1 SPAG9 RINL PDIA3 SPCS3 GUK1 NCF4 BCAS2 SIRT2 MDH2 CARNMT1 PPTC7 SCAF11 IKZF3 B2M LSM10 FLNA S1PR5 PCMTD1 MTCH1 CTSS ARPC5L CHSY1 SELL MBNL1 OLA1 LEPROT GLIPR1 PAK1IP1 PACSIN2 CAT TAPBPL ATXN7L3B PPDPF ITFG1 PFN1 TRAF1 NUP210 YWHAZ CCT4 CORO1A ASL SRSF2 IER2 SH3BGRL3 UROD RCE1 SNRPF EIF4A1 ELAVL1 NUS1 SLA2 PPP1R10 UHRF2 S100A13 ATP6AP1 PPP2CA ANXA2 FAM53A UGCG PSMC4 CD9 RBM22 CXXC1 ATP5F1C EDF1 PDLIM1 TOMM5 RCHY1 TPGS1 IMPDH1 DNAJC15 EIF5 MIDN ACSL1 P4HB CDK4 SNRPA1 BSCL2 NRAS SNX15 LAT2 CBX1 MTMR3 SDHD ASAP1 AKR1B1 TMEM37 RTRAF NAXD PSME2 ELF2 QRFP TMEM60 UNC119 PTMA NDUFA1 STARD3NL DIAPH3 ITGAM VDAC1 PCBD2 DOK2 RMND5A PON2 PTPN6 RPF1 GNB1 BCAP31 HNRNPU SRSF9 LCK JUND MSL1 MTPN UQCR10 LAPTM5 MINDY2 GRAP SASH3 SGTA G3BP1 IFITM3 SAFB2 PBXIP1 PTPN1 COA3 CTSC PKN1 CUEDC2 PET100 SARS1 GLRX5 ARL5C SARAF PIK3R1 PSMD13 CHD2 PBRM1 SETSIP PSMC1 S1PR4 PHF5A SNF8 MBNL2 IFT20 IQGAP1 HNRNPF TIMM13 HNRNPA0 UCP2 SRI GIMAP7 NPC2 PTPRA MTDH SIN3A AKR1A1 RPS18 GABARAPL2 NDUFB6 HSP90B1 MPST TBC1D1 ARPC2 CCDC12 PSMB5 SCP2 CKLF SLBP DDX6 MRPL42 ERP44 LSM8 ADIPOR1 LAPTM4A BCL2L1 CARD11 CD82 LSM5 MRPL30 TRIAP1 FUBP1 PPM1J ADGRE5 ARSB SIN3B HDAC1 GTF2H5 NMI ANAPC16 SRPK2 HP1BP3 TMX1 AP2S1 MORF4L1 IRAG2 TRAM1 ADISSP PTPN7 KRAS RPL11 RPS13 CIC SAMHD1 HNRNPR CFLAR CLDND1 ATP6V0A2 ADORA2A MSRB1 NAA50 MAP2K3 JUNB SNRPB2 CD2 ATP1A1 PGK1 RAP2B MAGOHB ITGB7 METTL23 RIT1 KANSL1 MKRN1 CBX4 RPLP1 CD7 SMIM7 GSAP STRAP HNRNPA3 IL10RA MEMO1 BOLA2 RNF115 KLF7 CRIP1 TOP1 GLO1 PTPRC RTF1 TBL1X TXN2 RNF166 DDX5 MRPL33 LSM1 GPR174 MOB2 SVBP FUNDC2 SRSF1 NDFIP1 SLC1A5 OXR1 DNAJC19 STMN1 RHOG WNK1 TMCO1 CREG1 SNRNP48 FOXO3 RNF14 THAP3 MRPS33 ATOX1 NDUFA12 EIF4G2 BIN2 TBCA SLC25A11 FYN EIF3E PAIP2 CDC42SE1 PUM2 DUSP2 CCT5 TBX21 DENND4A SYNGR2 TRPV2 PPP3CA KLRC2 CDC42SE2 UBXN4 RDX ZCRB1 RAB2A STMP1 NT5C3B RPL10A PRDX6 FGFR1OP2 NME1 DOK1 LUZP1 SRRM1 MALT1 KGD4 ITM2C UBA52 TMEM219 SUMO1 CSNK2B CWC15 RAPGEF6 PURB CLU RPP21 EEF1G COMMD8 DCTN5 PTP4A3 SART1 ITFG2 SSB ATP8B4 AGPAT2 IL2RG SMDT1 ILKAP CHRAC1 CD96 TMEM160 DNAJA1 RTF2 RPS25 PF4 TUBB2A GBE1 CORO1B BSG RPL19 CD164 DPF2 CCL3 PTTG1IP BLOC1S4 EIF3G UBE2D1 MSI2 MBD2 MDH1 RBM17 ACTR3 COMMD6 ARFRP1 MRPL24 DOCK2 PUF60 AGO2 CST7 TUBB ARRB2 SMIM30 CCDC124 BOD1L1 EIF3M COX7B C18orf32 MPHOSPH8 RHOA EIF4G1 FIS1 STK17B GPSM3 RBM48 GPANK1 PDCD2 SLC25A3 SUMO2 MARK2 NANS CLTA SSRP1 DNAJC9 ARHGEF1 PFDN5 GIMAP8 NDUFV3 NUCLEOLIN RPLP0 SEC11C DDIT4 FMNL1 ENO1 RPS9 HDLBP SPOP MOCS2 TXNL1 TSPO POLR2M FBXW2 ATP5MF UBE2G1 HNRNPM RRAS2 ALDH2 TMED5 RAB22A DAP3 RASGRP1 NDUFB11 ARL4D PRKCB LGALS3 SAR1A SCAND1 TMA7 ARF6 ZCCHC17 GIMAP1 ACOT7 SCFD1 TRAF3IP3 CTDSP1 EIF2S2 ING2 ATP1B1 NPM3 PDCD10 EMC4 ATP5PD MRPL4 COX8A GADD45A FERMT3 MAP3K11 SARNP MAX UQCRH RILPL2 ARHGAP15 S100A1 NKG7 NPTN DOCK8 UBL7 RPA2 WDR26 VMP1 C16orf54 HMGB2 SF3B6 CD37 XRN2 GIMAP4 RIGI DNAJC8 SMIM36 RPS15 FAM117A ARPP19 DNAJB6 DDA1 BRK1 KDM7A RPP25L TACC1 DDRGK1 NKTR PRKCH C19orf38 ARHGDIA ID2 MRPL23 NSD1 PKP3 UBE2E3 GNB2 BECN1 OGDH TPD52L2 STX4 HYCC1 UBE2S PSPC1 RAC2 RPL35A NUDCD3 RACGAP1 ATP2A3 RSRP1 SLC3A2 AHNAK RPL27 LFNG NXF1 NDUFS5 ITGB1 PSMB7 SLC38A2 SKIC8 KLRD1 TCEA1 CCNL1 PSMB3 ATG5 PFDN2 MTA3 CFL1 MYCBP2 SMC1A PYCARD CCND3 TUBB4B TSPAN13 RPL9 ST3GAL6 SEC22B AS3MT TMEM9B NAP1L4 RASGRP2 BBLN MCM6 SMARCE1 TIMM8B FLI1 VBP1 SNRPC RPS12 BBIP1 RWDD4 TMBIM6 DPY30 SH2D3C SSBP1 OTUD4 HSCB BATF CD81 RPL3 EIF3F NACA RPL39 ADD3 GTF2B CD36 YPEL5 SIPA1 EEF1B2 CDV3 CELF1 FRYL TRA2A PKN2 STX7 MRPL52 RPL24 SLC25A39 TBC1D10C FYB1 STK26 TIMM17B ZFAND5 RHEB PSMA6 ANXA6 MOSPD3 NFKBIA UBE2D2 COX7A2 DGKA SLC75A1 MT-ND5 DENR SCIMP MYL6 PTTG1 PPT1 HNRNPH2 ZMAT2 MRPS24 ROMO1 UBN2 TMOD1 RPL23 TMEM167A GNG5 COX5B RNPEP RBM7 ARHGDIB ARL1 ODC1 SNRPD2 MPC1 RPSA COX5A ACAP1 CDC42 NFATC1 MIER1 MT-ND1 TAOK3 YIPF3 EMG1 UBB GYPA UXT AURKAIP1 RAE1 ATP6V0D1 SENP6 EHBP1L1 ANKRD11 SUCLG1 ANKRD13A GLMP LSM3 MATR3 SMC6 CORO1C APOBEC3H NHERF1 PKM CCDC59 RALY AP2M1 TRAPPC6B RPL31 ANKRD44 SELENOK VAMP8 ATP6V1E1 CSTB C19orf53 SAT1 RPL17 FAM220A ZNF148 SMIM29 MRPL43 EFHD2 XAF1 CAPZA2 TRIM10 ELOB UQCC3 RRP1 METTL5 C9orf85 BORCS7 CHTOP BLVRB YWHAQ PFDN1 PPP1R11 STK10 DHRS7 WAPL YBX3 FUS MANBAL SSR1 NONO THOC7 TIMP2 RPS5 TBCB IL2RB UBAP2L ACIN1 YOD1 ARF5 TRMT112 DOHH HMGB1 SLTM PRPSAP1 NDUFS4 MAPRE1 FKBP3 UQCRC1 MRPL12 LUC7L3 RPL32 UBASH3B PSPH ACTR1A COX7C HK1 RPL13A SERP1 SMU1 IER5 RPL10 CORO2A CHP1 YIPF1 SBDS PSMB8 SSH2 GTF3C6 SMIM3 MED10 FAM107B PAQR9 PPIA EMC10 REEP5 PRPF40A NDUFS6 ISCU CYB5A LCP1 BRIX1 MT-ND3 PPP1R35 WBP11 CR1 FCF1 HNRNPH1 DDX41 STYK1 PAFAH1B1 HMGN5 SCAPER DAZAP2 EEF1A1 XRN1 GATAD2B BAG1 PTPN4 SDF2L1 SEMA4A EPN1 PSMA3 MARK3 CTCF PIN4 E2F4 CRLF3 KLRK1 PNRC2 MXI1 RBBP4 RNF4 THOC2 CD247 HPCAL1 BLVRA PLGRKT USE1 LAMTOR4 PSMD14 IFNGR1 IRF8 S100A10 NDUFV1 METRN MED8 SDF4 UQCRC2 GIMAP6 BUD31 MYB RIN3 RNF7 ZAP70 APH1A DYNLL2 CAPNS1 RAC1 SPCS1 BAIAP3 SNX2 TMEM243 JMJD6 TIMM50 DDX21 CTSD KLF3 SDHA VSIR PIM1 CNN2 CSNK2A1 SUZ12 CIB1 PRPF38B LRPAP1 CCL5 NDUFB7 PPIL2 TMSB10 BORCS8 DHX15 MRPL14 BCL7B EIPR1 TM2D2 GID8 RPS2 FCHO2 SMARCC1 IL16 MYH9 NDUFC2 UBE2L3 POLR1C EMC3 BCL7C MYO1F SCAMP3 DERL1 PHF20L1 TOMM22 RANBP1 RBM5 ALOX5AP RPL5 TXK TMEM208 GRINA MYL9 MSN ATP2B1 TMEM234 POLR2F BPTF GP9 RBX1 LBH SSNA1 DBI PRKAR1A DPCD AIP DNAJB11
Column: CTM2-12-e689-s001.xlsx-9g_Mouse-Unnamed_1
Caption: Supporting Information  Click here for additional data file

Genes (173): HIVEP1 LRRFIP2 NR3C1 YBX1 RELA CREBRF HMGB1 ZNF644 GTF3A ETS1 MAF1 TMF1 TERF2 RORA ATF4 ELF2 BCLAF1 SMAD4 E2F4 CEBPZ STAT4 EPAS1 ARID4A ZNF281 DDIT3 HES1 NME2 BAZ2A RERE SMARCE1 ELF1 PBRM1 ZHX1 CREB1 AFF4 MLLT10 MBD4 MIER1 STAT3 GPBP1 ARID1A EOMES CNBP SMARCC2 TFCP2 ZBTB4 SATB1 TSHZ1 PRDM2 SON RBPJ GCFC2 HMGB2 ZNF236 SMARCC1 JUN REL NFKB2 XBP1 ATF3 NCOA1 PRDM1 YY1 LITAF ELF4 PIAS4 ZNFX1 TTF1 REST TERF1 ARID5B TET2 NR1D2 ETS2 TSC22D2 ZFP36L1 UBTF IKZF5 HIVEP2 DNAJC1 ZNF622 SFPQ ID2 ZBTB10 BBX TBX21 STAT1 NFE2L1 RFXANK TGIF2 PAXBP1 ZNF326 ZNF217 ZKSCAN1 CREM USF1 TCF25 SP3 LRRFIP1 FOSB NCOR1 SMAD7 SUB1 ZNF618 NFX1 ZNF706 FOXO1 ZFP91 TSC22D4 SP100 MAX UBP1 BHLHE40 ZNF831 NFE2L2 ZGPAT TCF7 NFATC2 ZBTB2 ZNF148 CTCF RARA ZNF207 RELB NR4A1 DNAJC2 ZBTB11 ARID1B VEZF1 NR1H2 KLF6 TAX1BP1 ZNF292 CSDE1 MBD1 AHCTF1 AKNA GATA3 ZNF318 HMGXB4 IRF2 IRF1 CSRNP1 SREBF2 TSC22D3 JARID2 MBD2 GPBP1L1 CREBZF FOXN3 AEBP2 GMEB1 EGR1 BMAL1 FOSL2 MGA ARID5A ZBED6 CDC5L KLF3 CEBPG FOS NFKB1 ZNF354A MYC NR4A2 TFDP1 KMT2C ZBTB16 RLF ARID4B KLF10 RUNX2
Column: CTM2-12-e689-s001.xlsx-9h_Tiger-Tiger_NK_cells_linkList_0_01
Caption: Supporting Information  Click here for additional data file

Paper: PMC8800483 (part 5 of 12)
